Source: Rummagene, which extracts columns of genes from supplementary tables. Genes are given as human symbols even where the study used another organism, and not in the table's order.

Genes (11): BCOR, BCORL1, CSF1R, ERCC2, FANCA, FGFR1, KMT2C, MSH6, PRKDC, SLX4, TEK
Column: 12105_2025_Article_1883.nxml-Table_1-Biomarker

Paper: PMC12799824
